Paper: PMC11971459
Source: Rummagene, which extracts columns of genes from supplementary tables. Genes are given as human symbols even where the study used another organism, and not in the table's order.

Column: 41467_2025_58343_MOESM6_ESM.xlsx-DESeq2_TC_P_TC_pAdj05_txt-ENSEMBLID
Genes (2128): A4GALT AACS AASDHPPT AATF ABCA1 ABCA13 ABCA5 ABCC3 ABCD3 ABCF1 ABCG2 ABHD12 ABHD17B ABHD2 ABL2 ABLIM1 ABLIM3 ABO ABR ABRACL ACADSB ACAP2 ACAT1 ACER3 ACIN1 ACOT13 ACP2 ACSL5 ACTB ACTG1 ACTR1A ACTR2 ACTR3 ACYP1 ADAM28 ADAP2 ADCY3 ADD3 ADGRG6 ADH7 ADHFE1 ADIPOR1 ADIRF ADISSP ADM2 ADRB1 ADRB2 ADSS1 AEBP2 AFF1 AGA AGAP3 AGBL2 AGBL5 AGL AGR2 AGR3 AGTPBP1 AHCTF1 AHCYL2 AHI1 AJUBA AK9 AKIRIN1 AKNA AKR1B10 AKT2 ALDH16A1 ALDH1A1 ALDH1L1 ALDH4A1 ALDOA ALG3 ALKBH5 ALOX15 AMMECR1 AMOTL1 AMOTL2 AMPD2 ANGPT1 ANK3 ANKFY1 ANKH ANKRD18A ANKRD18B ANKRD22 ANKRD28 ANKRD36 ANKRD36B ANKRD37 ANKRD42 ANKRD50 ANKRD66 ANKS6 ANKUB1 ANP32B ANTKMT ANXA11 ANXA5 AP2M1 AP4M1 APLP2 APOO APPL2 AQP3 ARB2A ARCN1 ARFGAP3 ARFRP1 ARHGAP1 ARHGAP10 ARHGAP18 ARHGAP21 ARHGAP26 ARHGEF10L ARHGEF16 ARHGEF17 ARHGEF19 ARID3A ARL10 ARL13B ARL2BP ARL3 ARLN ARMC3 ARMCX2 ARPC1B ARPC2 ARPC5L ARRB2 ARRDC2 ARRDC4 ASF1A ASRGL1 ASXL2 ATAD2 ATAD3A ATF3 ATF5 ATG2A ATG4A ATG9A ATOH8 ATOSA ATOSB ATP10B ATP11B ATP13A3 ATP2A2 ATP2C2 ATP5F1E ATP5MC1 ATP5MC2 ATP6V1A ATP6V1B1 ATP6V1C2 ATP6V1D ATP6V1H ATPSCKMT ATR ATXN1 ATXN2 ATXN3 ATXN7L3 AURKB AVPI1 AZI2 AZIN1 B3GNT2 B3GNT3 B3GNT5 B4GALT2 BABAM1 BACE1 BAG1 BAG2 BAG6 BAIAP2 BAIAP2L1 BANF1 BARD1 BASP1 BATF BAZ1B BBS4 BBS5 BBS7 BCAM BCO2 BET1L BID BIRC3 BIRC5 BLOC1S1 BLVRB BMF BMP1 BMP2K BMP4 BNIP2 BNIP3 BNIP3L BOD1 BOP1 BORCS8 BPHL BPNT1 BRAF BRD2 BRD3 BRD7 BRI3BP BRK1 BTBD6 BTG3 BTN2A1 BUD23 BZW2 C11orf68 C12orf43 C15orf62 C17orf114 C1QBP C1R C1orf116 C1orf122 C1orf35 C21orf58 C2CD2 C2CD2L C2CD3 C2orf69 C3 C4orf33 C4orf36 C6orf62 C6orf89 CA11 CABYR CALD1 CALM1 CALM2 CAMK1D CAMK2D CAMSAP2 CAMTA1 CAMTA2 CANX CAPN7 CAPNS1 CAPNS2 CAPZA1 CARD10 CARS1 CASK CASP10 CASP6 CASP7 CAST CASZ1 CAT CAV1 CAVIN1 CAVIN3 CBR4 CBX6 CCDC120 CCDC122 CCDC125 CCDC3 CCDC30 CCDC51 CCDC61 CCDC80 CCL28 CCNB2 CCND1 CCNF CCNI CCNT1 CCSER2 CCT2 CD151 CD164 CD164L2 CD46 CD59 CD63 CD68 CD74 CD82 CD99 CDC14B CDC42BPB CDC42EP4 CDC5L CDCA3 CDCA4 CDCA7L CDH3 CDIPT CDK13 CDK2AP2 CDK4 CDK8 CDKL1 CDKN1A CDKN1B CDKN1C CDKN2B CDT1 CEBPD CEL CELF1 CENPB CENPS CENPX CEP152 CEP19 CEP44 CEP83 CEP85L CEPT1 CERS3 CETN2 CFAP251 CFAP298 CFAP299 CFAP36 CFAP69 CFAP92 CFAP96 CFLAR CHAC1 CHAF1A CHD1L CHD3 CHID1 CHMP2B CHMP3 CHMP4A CHP2 CHPF2 CHRM3 CHST12 CHST15 CHST6 CIBAR1 CILK1 CIPC CIRSR CISD1 CITED2 CKAP5 CKB CKS1B CLDND1 CLGN CLHC1 CLIC3 CLIP4 CLK4 CLMB CLMN CLSPN CLTA CLU CLUH CMAS CMC1 CMPK1 CMTM6 CMTM8 CMYA5 CNIH3 CNN2 CNN3 CNOT12 CNOT2 CNPPD1 CNTNAP2 CNTROB COA7 COG5 COG7 COG8 COL17A1 COL21A1 COL27A1 COL7A1 COLGALT1 COMMD4 COMMD9 COMTD1 COPA COPB1 COPB2 COPG1 COPS8 COQ9 COX16 COX4I1 CPAP CPLANE1 CPM CPNE2 CPT1A CPT2 CPTP CREBBP CRK CRNKL1 CRTAP CRYBG1 CRYBG3 CSDE1 CSK CSTPP1 CTBS CTDNEP1 CTDSP1 CTDSPL CTNNA1 CTNNAL1 CTSA CTSB CTSD CTSF CUL5 CX3CL1 CXCL16 CXCL17 CXXC1 CYB561 CYB561A3 CYB5B CYB5R1 CYB5R2 CYB5R4 CYCS CYP1B1 CYP2C18 CYP2S1 CYSTM1 DAB2IP DAD1 DAPK2 DAPP1 DAW1 DAZAP1 DBI DBN1 DBP DBT DCAF12 DCAF5 DCBLD2 DCDC1 DCP1B DCTN1 DCUN1D4 DCXR DDHD1 DDX10 DDX27 DDX28 DDX51 DDX54 DEAF1 DENND1B DENND2C DENND5A DEPP1 DEPTOR DGCR6 DHRS13 DHRS3 DHRS7 DHX32 DHX38 DHX57 DIAPH2 DIP2A DIXDC1 DKC1 DKK3 DLK2 DMAC2 DMAP1 DMD DMXL2 DNAAF9 DNAH12 DNAH3 DNAI3 DNAJB1 DNAJC1 DNAJC10 DNAJC15 DNAJC16 DNAJC17 DNAJC27 DNAL1 DNER DNHD1 DOCK4 DOK4 DOP1B DPF2 DPP8 DPY30 DPYSL3 DRC4 DRC9 DTNA DTX4 DTYMK DUSP14 DUSP16 DUSP3 DUSP4 DVL2 DYNC1LI2 DYNC2H1 DYNC2LI1 DYNLL1 DYNLL2 DYNLT2B DYNLT3 DYNLT5 DZIP1 DZIP3 E2F2 EAF1 EBF4 EBNA1BP2 ECHDC1 ECI2 ECSIT EDARADD EDEM3 EEF1B2 EEF1D EEF2 EEFSEC EEIG1 EFEMP1 EFHB EFHC1 EFHD2 EFNA1 EFR3A EGLN3 EGR1 EHD2 EHMT2 EIF2B5 EIF2S3 EIF3A EIF3F EIF4EBP2 EIF4G3 EIF6 EIPR1 ELAPOR1 ELF5 ELOVL5 EMC10 EML3 EMP2 ENAH ENPP4 ENTPD2 ENTPD3 EPB41L2 EPB41L4B EPCAM EPHA1 EPHB2 EPHB3 EPHB4 EPHB6 EPHX1 EPHX3 EPN3 EPRS1 EPS8L1 EPS8L2 ERBB3 ERCC4 ERG28 ERGIC1 ERGIC3 ERICH5 ERLEC1 ERO1B ETNK2 ETS1 ETV6 EVI5 EVPL EXO5 EXOC2 EXOC5 EXOC6 EXOSC4 F2R FA2H FADS1 FADS2 FAM110A FAM111B FAM120C FAM131A FAM13A FAM162A FAM169A FAM171A1 FAM174A FAM221A FAM227A FAM229B FAM53C FAM76A FAM8A1 FANCD2 FANCG FANK1 FARP1 FAU FBL FBLN1 FBRSL1 FBXL2 FBXL20 FBXO16 FBXO17 FBXO22 FBXO30 FBXO32 FBXO33 FBXW11 FBXW5 FBXW9 FCGBP FCGRT FDFT1 FERMT1 FERMT2 FGFR3 FGFRL1 FHIT FHL2 FICD FKBP3 FLACC1 FLII FMO5 FNBP1 FNDC10 FNIP2 FOCAD FOXE1 FOXN3 FOXO4 FOXP1 FOXQ1 FOXRED2 FREM2 FRMD4A FRMD8 FRY FTO FUCA2 FUOM FURIN FUS FUT1 FUT2 FUT8 FXYD5 FYB1 FZD6 GABARAPL2 GABRE GADD45B GALE GALNT1 GALNT6 GALNT7 GAPVD1 GARS1 GBP2 GBP3 GBP6 GCLC GCNT2 GCNT3 GDA GDAP1 GDF15 GDPD1 GDPD3 GFM2 GFOD1 GFPT1 GFUS GGT6 GHITM GIGYF1 GJB3 GK GK5 GLB1 GLIPR2 GLIS3 GLMN GLUD1 GLUL GMPR GMPS GNAI2 GNAS GNB1 GNE GNG4 GNPDA1 GORASP2 GOSR1 GPAA1 GPAT3 GPATCH4 GPC1 GPI GPR137 GPR153 GPR155 GPR180 GPRASP3 GPRC5A GPX2 GRB2 GRB7 GRIPAP1 GRN GRSF1 GRWD1 GSDME GSE1 GSS GSTA1 GSTA2 GTF2B GTF2E2 GTF2H5 GUCD1 GUCY1B1 GULP1 GXYLT2 H2AC6 H2AJ H2AZ1 H2BC5 H3-3A HACD2 HACL2 HAX1 HCAR2 HCFC1 HCK HDAC10 HDAC5 HDAC7 HDAC9 HES4 HEXA HEXIM1 HGD HHAT HILPDA HIP1 HIPK1 HIPK3 HLA-DMA HLA-E HLTF HMGB1 HMGB2 HMGCS1 HMGN3 HMGXB3 HNRNPA1 HNRNPUL1 HNRNPUL2 HOMER2 HOMER3 HOOK1 HOPX HPGD HR HS3ST6 HSD11B2 HSD17B12 HSD17B4 HSF2 HSPA4 HSPA4L HSPA5 HSPB1 HSPBP1 HSPG2 HSPH1 HTRA1 HYCC1 HYCC2 IBTK ICA1 ICA1L ID3 IDE IDH3B IDI1 IDNK IDS IER2 IFITM2 IFITM3 IFRD1 IFT20 IFT43 IFT57 IFT74 IFT88 IGF2BP3 IGFBP2 IGFBP5 IGFBP6 IGFBP7 IGSF3 IKBKE IL17RA IL17RE IL1R1 IL1RN IL20RB IMP3 IMPACT IMPDH2 INCENP INPP4B INPP5A INSIG1 INSR IPO11 IQUB IRAG2 IRF2 IRS1 IRS2 ISCA2 ISOC2 ITGA11 ITGA3 ITGB4 ITGB8 ITPK1 ITPR1 ITPR3 ITPRID2 JKAMP JPT1 JPT2 JUN JUP KAT6A KAT8 KATNBL1 KAZN KCMF1 KCNE3 KCNK5 KCNK6 KCNMA1 KCTD1 KDM3A KDM5B KGD4 KHDC4 KHNYN KIAA1191 KIF1C KIF22 KIF5B KIFAP3 KIFBP KLC3 KLF7 KLHDC2 KLHDC7A KLHDC8B KLHL3 KLHL6 KLHL8 KLK10 KLK11 KMT2B KPNA1 KPNA3 KRAS KRI1 KRT13 KRT14 KRT15 KRT16 KRT23 KRT4 KRT8 LACTB LAD1 LAMB1 LAMB2 LAMC1 LAMP1 LAMTOR5 LAP3 LARGE2 LARP4 LARP4B LAS1L LAYN LBR LCA5L LCMT1 LDHB LDLRAP1 LFNG LGALS3 LGALS8 LIMCH1 LIMD1 LIN7B LLGL2 LLPH LMAN2 LMF2 LMLN LONRF1 LOXL4 LPAR3 LPIN1 LPIN2 LPIN3 LRBA LRIG1 LRRC47 LRRC49 LRRC8A LRRFIP1 LTB4R LTBP4 LTBR LXN LYAR LYN LYPD3 LYPLA1 LYRM4 LYST MACROD2 MAF1 MAFG MAFK MAGED2 MAL MAML3 MANBAL MAP1B MAP1LC3A MAP3K11 MAP3K2 MAP3K20 MAPK10 MAPK13 MAPK6 MAPK8IP1 MAPKAPK3 MAPRE3 MARCHF6 MARK3 MARVELD1 MARVELD2 MASTL MAX MBD2 MBD6 MCM3 MCM5 MCM7 MCM9 MCPH1 MCRIP1 MCUR1 MDH1 ME1 MEAF6 MECR MED22 MED31 MEGF8 MELTF MEMO1 MEN1 MEPCE MESD MET METAP2 METRNL METTL14 METTL26 METTL5 MFGE8 MFN1 MFSD2A MGAT5 MGST3 MIA MIB1 MICALL1 MICALL2 MIDN MIPEP MIPOL1 MITF MKI67 MKNK2 MLLT6 MLXIP MMADHC MMGT1 MMP15 MNAT1 MNT MOB1A MOB3B MORN2 MORN3 MOSPD2 MPDZ MPHOSPH9 MPV17L MPZL2 MRAP2 MRC2 MRPL14 MRPL16 MRPL21 MRPL37 MRPL42 MRPL52 MRPL54 MRPS18B MRPS31 MSH3 MSI2 MSMB MSMO1 MSRA MT1X MT2A MTA2 MTERF1 MTHFD2 MTMR12 MTMR14 MTOR MUC16 MUC5B MVD MXI1 MYCL MYEOV MYH9 MYO1C MZT2A MZT2B N4BP1 N4BP2L2 NAA35 NAA40 NAAA NAB1 NACA NACC2 NADK NAE1 NAGK NAGPA NAPRT NARS1 NBEA NCAPH2 NCCRP1 NCDN NCEH1 NCK2 NCOR2 NCR3LG1 NDRG1 NDRG2 NDST1 NDUFA1 NDUFAF3 NDUFB2 NDUFB5 NDUFC1 NEDD8 NEDD9 NEK7 NELFA NEO1 NETO2 NFAT5 NFE2L1 NFIB NFKBIA NFXL1 NFYA NFYC NGFR NGLY1 NGRN NHERF2 NIPAL3 NIPSNAP2 NISCH NIT2 NKIRAS1 NKX3-1 NME5 NME7 NMT2 NOAZFP NOB1 NOD1 NOL8 NOP53 NOP9 NPC2 NPEPPS NPM1 NPM3 NPNT NPTXR NQO1 NR2C2AP NR2F1 NR2F6 NR4A2 NRARP NRM NSA2 NSG1 NSUN7 NT5C NT5C2 NT5C3A NT5DC2 NT5DC3 NTN1 NTN4 NUBP1 NUCB1 NUCB2 NUDCD3 NUDT16 NUDT4 NUMB NUP188 NUPR1 NWD1 NXN NXPH4 OBSCN OBSL1 ODF2L OGDH OGFOD3 OMA1 OPN3 OPTN ORC4 ORMDL2 ORMDL3 OSBPL11 OSBPL1A OSBPL2 OSBPL5 OSBPL7 OTUB1 OTUD3 OTUD5 OVOL1 P2RY1 P4HA1 P4HTM PAIP1 PALLD PALM PANK3 PAPOLA PAPSS2 PAQR4 PARD6A PARP6 PARP9 PARVA PATZ1 PAWR PBRM1 PBX3 PBXIP1 PCBD1 PCCB PCDH1 PCDH7 PCED1A PCGF3 PCNT PCNX1 PCSK5 PCYT1A PDAP1 PDCD11 PDE7A PDGFA PDIA3 PDIA5 PDK1 PDK4 PDLIM7 PDP1 PDPN PDZD8 PDZK1IP1 PEG10 PELP1 PEMT PET100 PEX3 PFKL PFN2 PGAP3 PGK1 PGLYRP4 PGM2 PGM2L1 PGM3 PGRMC2 PHACTR2 PHB1 PHB2 PHEX PHF20 PHF6 PHLDA3 PHLDB1 PHRF1 PHTF1 PHYH PHYKPL PI3 PIAS2 PIEZO1 PIGH PIGQ PIK3R1 PIK3R3 PIM3 PINLYP PIP4K2A PIP5K1A PITPNM2 PITX1 PKIB PKP1 PKP3 PLA2G12A PLA2G15 PLAAT4 PLAC8 PLAT PLCB3 PLCB4 PLCD3 PLEC PLEKHA5 PLEKHF1 PLEKHG3 PLEKHH1 PLEKHN1 PLEKHS1 PLIN2 PLOD2 PLPBP PLPP5 PLS3 PLXNA1 PLXNB2 PMF1 PMM1 PNP PNPLA2 PNPLA8 POC1A POC1B POGLUT1 POLD2 POLDIP3 POLK POLQ POLR1G POLR2G POMGNT1 PON2 POU2F1 PPA2 PPCS PPFIBP1 PPID PPL PPM1F PPM1H PPM1L PPP1CB PPP1R12C PPP1R13B PPP1R15B PPP2R2A PPP2R3C PPP2R5C PPP4R2 PPP6R1 PPT1 PPT2 PRCP PRDX1 PRDX2 PRELID1 PRELID3B PREPL PRKAA1 PRKAA2 PRKAB1 PRKAR2A PRMT2IP PRODH PROM2 PROSER3 PRPF6 PRPSAP1 PRR15 PRR5L PRRT3 PSMA3 PSMC3 PSMD12 PSMD13 PSMD6 PSME3IP1 PSMG3 PSPH PTBP1 PTBP3 PTDSS1 PTEN PTGES PTHLH PTK2B PTK6 PTMA PTMS PTN PTOV1 PTP4A1 PTPN1 PTPN14 PTPN23 PTPRF PTRHD1 PTS PTTG1IP PVR PWWP2A PWWP3A PXDN PYURF QARS1 QDPR R3HDM1 RAB10 RAB11A RAB11FIP5 RAB13 RAB1A RAB26 RAB27B RAB29 RAB3B RAB3D RAB7B RABGGTA RABIF RABL6 RADX RAET1E RAF1 RALB RALGPS1 RAN RANBP3 RANGAP1 RAPGEF2 RAPGEFL1 RASAL1 RASSF7 RB1CC1 RBBP8 RBCK1 RBM27 RBM39 RBM4 RBM8A RBMS1 RBMX RC3H1 RC3H2 RCAN1 RCAN3 RCBTB1 RCE1 RCN1 RCN2 RDH11 REEP4 REEP6 RELB RELL2 RETREG1 REV1 RFX3 RGMA RGS10 RHBDF1 RHCG RHOB RHOG RHOT1 RHOV RIN1 RIPK4 RIPOR2 RIT1 RNF10 RNF111 RNF114 RNF14 RNF152 RNF168 RNF181 RNF185 RNF20 RNF220 RNF223 RNF26 RNF44 RNF6 RNH1 RNPC3 ROGDI RP2 RPA2 RPAP3 RPE RPF2 RPGRIP1L RPL10 RPL10A RPL12 RPL13 RPL13A RPL14 RPL15 RPL18 RPL18A RPL19 RPL21 RPL22 RPL22L1 RPL26 RPL27A RPL29 RPL3 RPL32 RPL35 RPL35A RPL36 RPL37 RPL37A RPL4 RPL7 RPL7A RPL8 RPL9 RPLP0 RPLP1 RPLP2 RPN1 RPP25 RPP25L RPRD1B RPS11 RPS12 RPS13 RPS14 RPS15 RPS15A RPS16 RPS17 RPS18 RPS19 RPS2 RPS20 RPS21 RPS23 RPS24 RPS25 RPS27 RPS27A RPS28 RPS29 RPS3 RPS3A RPS4X RPS5 RPS6 RPS6KA5 RPS8 RPS9 RPSA RPUSD3 RRAGD RRAS RRM2 RRM2B RRP7A RSRC1 RSRP1 RSU1 RTCA RTL10 RTL8A RTRAF RUBCN RUFY2 RUNDC1 RUNX3 RXRA RXRB RYBP S100A14 S100A6 S100A9 SAC3D1 SACK1G SACK1H SAE1 SAMD10 SAMD4B SANBR SARAF SASH1 SAT1 SATB1 SBNO2 SCAMP3 SCARA3 SCFD1 SCGB2A1 SCIN SCNN1A SCNN1B SCP2 SCPEP1 SCRIB SCRN3 SCYL2 SCYL3 SDC1 SDCCAG8 SEC11C SEC14L1 SEC22C SEC23IP SEC61B SECISBP2L SECTM1 SEL1L3 SELENOO SEMA4D SEMA5A SENP6 SERAC1 SERINC5 SERP1 SERPINB4 SERPINF1 SERPING1 SERTAD2 SESN3 SESTD1 SET SETD1A SETD4 SETD7 SETX SF3A1 SF3A2 SFN SFXN1 SGK1 SGPP2 SGSM2 SH3BP1 SH3BP5L SH3D19 SH3RF2 SH3YL1 SHC1 SHKBP1 SHMT1 SHOC2 SHROOM3 SHTN1 SIGMAR1 SIRPA SIX5 SKIC3 SLC11A2 SLC12A9 SLC16A7 SLC16A9 SLC20A1 SLC25A13 SLC25A25 SLC25A28 SLC25A33 SLC25A36 SLC25A4 SLC25A6 SLC27A2 SLC27A3 SLC2A1 SLC2A12 SLC2A13 SLC31A1 SLC35A3 SLC35A4 SLC35B3 SLC35C1 SLC35D4 SLC37A3 SLC38A10 SLC38A2 SLC38A6 SLC38A7 SLC39A13 SLC3A2 SLC40A1 SLC44A2 SLC45A4 SLC48A1 SLC51A SLC5A1 SLC5A6 SLC5A8 SLC60A2 SLC6A6 SLC6A8 SLC6A9 SLC7A5 SLC9A8 SLC9B2 SLCO3A1 SLCO4C1 SLF1 SLFN13 SLPI SMAD1 SMAD3 SMAGP SMARCA1 SMARCA2 SMARCC1 SMC1A SMC6 SMG7 SMIM22 SMIM31 SMIM5 SMO SMPD1 SMPD3 SMS SMURF2 SMYD2 SMYD3 SNAPC2 SNAPC3 SND1 SNRNP200 SNRPA SNRPB SNTB2 SNU13 SNX12 SNX14 SNX2 SNX24 SOCS7 SOD1 SOX6 SOX9 SPAG1 SPAG16 SPAG17 SPAG7 SPATA20 SPATA6L SPATA7 SPATS2L SPEF2 SPIN4 SPINK5 SPNS2 SPOUT1 SPPL2A SPRING1 SPRTN SPRY2 SPRYD3 SPSB3 SQLE SRPX2 SRRT SRSF4 SRSF6 SSB SSBP3 SSRP1 ST3GAL6 ST6GAL1 STAG2 STAM STAM2 STAP2 STARD3 STARD3NL STARD7 STAT2 STAT6 STEAP4 STIM2 STK38 STK40 STMN1 STN1 STOM STOX1 STOX2 STRAP STX12 STXBP5 STYXL1 SUCLG1 SUCLG2 SUGP1 SULT1A1 SUMO3 SUN2 SUPT16H SUPT20H SUPT4H1 SUPT5H SYAP1 SYF2 SYNJ2BP SYNPO SYT17 SYT5 SYT7 TACC1 TACSTD2 TAF13 TAF15 TAF1C TAGLN2 TANK TAOK3 TARS1 TASP1 TATDN2 TAX1BP1 TAX1BP3 TBC1D14 TBC1D4 TBC1D5 TBC1D8 TBCA TCEAL4 TCEAL9 TCF19 TCF3 TCF4 TCN1 TDG TDP2 TDRD1 TEAD1 TEAD3 TECPR1 TENM2 TENM4 TEX2 TFDP1 TFF3 TFIP11 TFRC TGFBI TGM1 THBD THEM6 THOC1 THRB THUMPD2 TIGAR TIMM17A TIMMDC1 TIMP1 TIMP2 TINAGL1 TIPARP TJAP1 TJP2 TLCD4 TLE2 TLE3 TLE5 TLN1 TLR5 TM4SF1 TM7SF2 TMCO4 TMEM106C TMEM109 TMEM120A TMEM123 TMEM127 TMEM135 TMEM150C TMEM154 TMEM158 TMEM164 TMEM165 TMEM170A TMEM181 TMEM205 TMEM217 TMEM231 TMEM232 TMEM248 TMEM25 TMEM250 TMEM254 TMEM259 TMEM268 TMEM37 TMEM43 TMEM45B TMEM63C TMEM67 TMEM70 TMEM79 TMF1 TMOD3 TMPO TMPRSS13 TMTC2 TMTC3 TMUB2 TNFAIP2 TNFRSF21 TNK2 TNPO2 TNRC6B TNS4 TOB1 TOB2 TOGARAM1 TOM1 TOMM7 TOP1MT TOP2A TOR1AIP1 TP53 TP53BP1 TP53I11 TP53I3 TP53INP2 TPCN1 TPCN2 TPP1 TPT1 TPX2 TRAPPC8 TRERF1 TRIM11 TRIM16 TRIM2 TRIM37 TRIM56 TRIP12 TRIP6 TRMT112 TRMU TROAP TRPV4 TSC2 TSC22D1 TSC22D2 TSC22D3 TSLP TSPAN1 TSPAN13 TSPAN4 TSPAN8 TSPAN9 TSPO TST TTBK2 TTC14 TTC21B TTC22 TTC3 TTC39B TTC7A TTLL3 TTLL7 TTYH3 TUBA1A TUBA1B TUBB TUBB2A TUBB6 TULP3 TUSC2 TUSC3 TWF1 TXN TXNRD1 TYK2 TYSND1 UBA5 UBA52 UBA7 UBALD1 UBE2B UBE2I UBE2J1 UBE3A UBE3D UBIAD1 UBLCP1 UBN1 UBR2 UBR4 UBXN1 UBXN6 UCHL1 UCHL3 UCK2 UCP2 UGDH UGGT2 UGP2 UHMK1 ULK4 UNC45A UNK URM1 USE1 USF3 USO1 USP14 USP2 USP36 USP49 USP5 USP9X UTP14A UTP20 UTRN VAPA VARS1 VASN VAV2 VCAN VCL VDAC1 VEGFA VGLL1 VIM VKORC1 VPS29 VPS51 VPS53 VRK1 VSIG10 VSIG2 VSIR VSNL1 WDPCP WDR27 WDR31 WDR4 WDR41 WDR45B WDR47 WDR49 WDR55 WDR6 WDR73 WDR82 WDR89 WDR91 WIPI1 WIZ WNK2 WNT10A WNT4 WNT5A WSB1 WTIP WWP2 WWTR1 XBP1 XIAP XPNPEP3 XPR1 XRCC3 XRN1 XRRA1 YARS1 YBX3 YIPF6 YJU2 YME1L1 YPEL3 YPEL5 YTHDC2 YTHDF1 YTHDF3 ZBTB18 ZBTB4 ZBTB42 ZBTB43 ZBTB7A ZC2HC1A ZC3H11A ZC3H12A ZC3H4 ZC3H8 ZDHHC17 ZDHHC4 ZDHHC7 ZFAND4 ZFHX2 ZFP36L1 ZFP36L2 ZFYVE28 ZKSCAN1 ZMIZ1 ZMYM2 ZNF185 ZNF219 ZNF22 ZNF254 ZNF264 ZNF267 ZNF273 ZNF280D ZNF282 ZNF292 ZNF3 ZNF300 ZNF316 ZNF318 ZNF335 ZNF33A ZNF346 ZNF432 ZNF440 ZNF474 ZNF487 ZNF524 ZNF587 ZNF607 ZNF621 ZNF626 ZNF678 ZNF714 ZNF783 ZNF830 ZNF846 ZRANB1 ZSCAN18 ZSCAN5A ZSWIM6 ZYX

Column: 41467_2025_58343_MOESM6_ESM.xlsx-DESeq2_TC_P_TC_pAdj05_txt-SYMBOL
Genes (2121): A4GALT AACS AASDHPPT AATF ABCA1 ABCA13 ABCA5 ABCC3 ABCD3 ABCF1 ABCG2 ABHD12 ABHD17B ABHD2 ABL2 ABLIM1 ABLIM3 ABO ABR ABRACL ACADSB ACAP2 ACAT1 ACER3 ACIN1 ACOT13 ACP2 ACSL5 ACTB ACTG1 ACTR1A ACTR2 ACTR3 ACYP1 ADAM28 ADAP2 ADCY3 ADD3 ADGRG6 ADH7 ADHFE1 ADIPOR1 ADIRF ADISSP ADM2 ADRB1 ADRB2 ADSS1 AEBP2 AFF1 AGA AGAP3 AGBL2 AGBL5 AGL AGR2 AGR3 AGTPBP1 AHCTF1 AHCYL2 AHI1 AJUBA AK9 AKIRIN1 AKNA AKR1B10 AKT2 ALDH16A1 ALDH1A1 ALDH1L1 ALDH4A1 ALDOA ALG3 ALKBH5 ALOX15 AMMECR1 AMOTL1 AMOTL2 AMPD2 ANGPT1 ANK3 ANKFY1 ANKH ANKRD18A ANKRD18B ANKRD22 ANKRD28 ANKRD36 ANKRD36B ANKRD37 ANKRD42 ANKRD50 ANKRD66 ANKS6 ANKUB1 ANP32B ANTKMT ANXA11 ANXA5 AP2M1 AP4M1 APLP2 APOO APPL2 AQP3 ARB2A ARCN1 ARFGAP3 ARFRP1 ARHGAP1 ARHGAP10 ARHGAP18 ARHGAP21 ARHGAP26 ARHGEF10L ARHGEF16 ARHGEF17 ARHGEF19 ARID3A ARL10 ARL13B ARL2BP ARL3 ARLN ARMC3 ARMCX2 ARPC1B ARPC2 ARPC5L ARRB2 ARRDC2 ARRDC4 ASF1A ASRGL1 ASXL2 ATAD2 ATAD3A ATF3 ATF5 ATG2A ATG4A ATG9A ATOH8 ATOSA ATOSB ATP10B ATP11B ATP13A3 ATP2A2 ATP2C2 ATP5F1E ATP5MC1 ATP5MC2 ATP6V1A ATP6V1B1 ATP6V1C2 ATP6V1D ATP6V1H ATPSCKMT ATR ATXN1 ATXN2 ATXN3 ATXN7L3 AURKB AVPI1 AZI2 AZIN1 B3GNT2 B3GNT3 B3GNT5 B4GALT2 BABAM1 BACE1 BAG1 BAG2 BAG6 BAIAP2 BAIAP2L1 BANF1 BARD1 BASP1 BATF BAZ1B BBS4 BBS5 BBS7 BCAM BCO2 BET1L BID BIRC3 BIRC5 BLOC1S1 BLVRB BMF BMP1 BMP2K BMP4 BNIP2 BNIP3 BNIP3L BOD1 BOP1 BORCS8 BPHL BPNT1 BRAF BRD2 BRD3 BRD7 BRI3BP BRK1 BTBD6 BTG3 BTN2A1 BUD23 BZW2 C11orf68 C12orf43 C15orf62 C1QBP C1R C1orf116 C1orf122 C1orf35 C21orf58 C2CD2 C2CD2L C2CD3 C2orf69 C3 C4orf33 C4orf36 C6orf62 C6orf89 CA11 CABYR CALD1 CALM1 CALM2 CAMK1D CAMK2D CAMSAP2 CAMTA1 CAMTA2 CANX CAPN7 CAPNS1 CAPNS2 CAPZA1 CARD10 CARS1 CASK CASP10 CASP6 CASP7 CAST CASZ1 CAT CAV1 CAVIN1 CAVIN3 CBR4 CBX6 CCDC120 CCDC122 CCDC125 CCDC3 CCDC30 CCDC39 CCDC51 CCDC61 CCDC80 CCL28 CCNB2 CCND1 CCNF CCNI CCNT1 CCSER2 CCT2 CD151 CD164 CD164L2 CD46 CD59 CD63 CD68 CD74 CD82 CD99 CDC14B CDC42BPB CDC42EP4 CDC5L CDCA3 CDCA4 CDCA7L CDH3 CDIPT CDK13 CDK2AP2 CDK4 CDK8 CDKL1 CDKN1A CDKN1B CDKN1C CDKN2B CDT1 CEBPD CEL CELF1 CENPB CEP152 CEP19 CEP44 CEP83 CEP85L CEPT1 CERS3 CETN2 CFAP251 CFAP298 CFAP299 CFAP36 CFAP69 CFAP92 CFAP96 CFLAR CHAC1 CHAF1A CHD1L CHD3 CHID1 CHMP2B CHMP3 CHMP4A CHP2 CHPF2 CHRM3 CHST12 CHST15 CHST6 CIBAR1 CILK1 CIPC CIRSR CISD1 CITED2 CKAP5 CKB CKS1B CLDND1 CLGN CLHC1 CLIC3 CLIP4 CLK4 CLMB CLMN CLSPN CLTA CLU CLUH CMAS CMC1 CMPK1 CMTM6 CMTM8 CMYA5 CNIH3 CNN2 CNN3 CNOT12 CNOT2 CNPPD1 CNTNAP2 CNTROB COA7 COG5 COG7 COG8 COL17A1 COL21A1 COL27A1 COL7A1 COLGALT1 COMMD4 COMMD9 COMTD1 COPA COPB1 COPB2 COPG1 COPS8 COQ9 COX16 COX4I1 CPAP CPLANE1 CPM CPNE2 CPT1A CPT2 CPTP CREBBP CRK CRNKL1 CRTAP CRYBG3 CSDE1 CSK CSTPP1 CTBS CTDNEP1 CTDSP1 CTDSPL CTNNA1 CTNNAL1 CTSA CTSB CTSD CTSF CUL5 CX3CL1 CXCL16 CXCL17 CXXC1 CYB561 CYB561A3 CYB5B CYB5R1 CYB5R2 CYB5R4 CYCS CYP1B1 CYP2C18 CYP2S1 CYSTM1 DAB2IP DAD1 DAPK2 DAPP1 DAW1 DAZAP1 DBI DBN1 DBP DBT DCAF12 DCAF5 DCBLD2 DCDC1 DCP1B DCTN1 DCUN1D4 DCXR DDHD1 DDX10 DDX27 DDX28 DDX51 DDX54 DEAF1 DENND1B DENND2C DENND5A DEPP1 DEPTOR DGCR6 DHRS13 DHRS3 DHRS7 DHX32 DHX38 DHX57 DIAPH2 DIP2A DIXDC1 DKC1 DKK3 DLK2 DMAC2 DMAP1 DMD DMXL2 DNAAF9 DNAH12 DNAH3 DNAI3 DNAJB1 DNAJC1 DNAJC10 DNAJC15 DNAJC16 DNAJC17 DNAJC27 DNAL1 DNER DNHD1 DOCK4 DOK4 DOP1B DPF2 DPP8 DPY30 DPYSL3 DRC4 DRC9 DTNA DTX4 DTYMK DUSP14 DUSP16 DUSP3 DUSP4 DVL2 DYNC1LI2 DYNC2H1 DYNC2LI1 DYNLL1 DYNLL2 DYNLT2B DYNLT3 DYNLT5 DZIP1 DZIP3 E2F2 EAF1 EBF4 EBNA1BP2 ECHDC1 ECI2 ECSIT EDARADD EDEM3 EEF1B2 EEF1D EEF2 EEFSEC EEIG1 EFEMP1 EFHB EFHC1 EFHD2 EFNA1 EFR3A EGLN3 EGR1 EHD2 EHMT2 EIF2B5 EIF2S3 EIF3A EIF3F EIF4EBP2 EIF4G3 EIF6 EIPR1 ELAPOR1 ELF5 ELOVL5 EMC10 EML3 EMP2 ENAH ENPP4 ENTPD2 ENTPD3 EPB41L2 EPB41L4B EPCAM EPHA1 EPHB2 EPHB3 EPHB4 EPHB6 EPHX1 EPHX3 EPN3 EPRS1 EPS8L1 EPS8L2 ERBB3 ERCC4 ERG28 ERGIC1 ERGIC3 ERICH5 ERLEC1 ERO1B ETNK2 ETS1 ETV6 EVI5 EVPL EXO5 EXOC2 EXOC5 EXOC6 EXOSC4 F2R FA2H FADS1 FADS2 FAM110A FAM111B FAM120C FAM131A FAM13A FAM162A FAM169A FAM171A1 FAM174A FAM221A FAM227A FAM229B FAM53C FAM76A FAM8A1 FANCD2 FANCG FANK1 FARP1 FAU FBL FBLN1 FBRSL1 FBXL2 FBXL20 FBXO16 FBXO17 FBXO22 FBXO30 FBXO32 FBXO33 FBXW11 FBXW5 FBXW9 FCGBP FCGRT FDFT1 FERMT1 FERMT2 FGFR3 FGFRL1 FHIT FHL2 FICD FKBP3 FLACC1 FLII FMO5 FNBP1 FNDC10 FNIP2 FOCAD FOXE1 FOXN3 FOXO4 FOXP1 FOXQ1 FOXRED2 FREM2 FRMD4A FRMD8 FRY FTO FUCA2 FUOM FURIN FUS FUT1 FUT2 FUT8 FXYD5 FYB1 FZD6 GABARAPL2 GABRE GADD45B GALE GALNT1 GALNT6 GALNT7 GAPVD1 GBP2 GBP3 GBP6 GCLC GCNT2 GCNT3 GDA GDAP1 GDF15 GDPD1 GDPD3 GFM2 GFOD1 GFPT1 GFUS GGT6 GHITM GIGYF1 GJB3 GK GK5 GLB1 GLIPR2 GLIS3 GLMN GLUD1 GLUL GMPR GMPS GNAI2 GNAS GNB1 GNE GNG4 GNPDA1 GORASP2 GOSR1 GPAA1 GPAT3 GPATCH4 GPC1 GPI GPR137 GPR153 GPR155 GPR180 GPRASP3 GPRC5A GPX2 GRB2 GRB7 GRIPAP1 GRN GRSF1 GRWD1 GSDME GSE1 GSS GSTA1 GSTA2 GTF2B GTF2E2 GTF2H5 GUCD1 GUCY1B1 GULP1 GXYLT2 H2AC6 H2AJ H2AZ1 H2BC5 H3-3A HACD2 HACL2 HAX1 HCAR2 HCFC1 HCK HDAC10 HDAC5 HDAC7 HDAC9 HES4 HEXA HEXIM1 HGD HHAT HILPDA HIP1 HIPK1 HIPK3 HLA-DMA HLA-E HLTF HMGB1 HMGB2 HMGCS1 HMGN3 HMGXB3 HNRNPA1 HNRNPUL1 HNRNPUL2 HOMER2 HOMER3 HOOK1 HOPX HPGD HR HS3ST6 HSD11B2 HSD17B12 HSD17B4 HSF2 HSPA4 HSPA4L HSPA5 HSPB1 HSPBP1 HSPG2 HSPH1 HTRA1 HYCC1 HYCC2 IBTK ICA1 ICA1L ID3 IDE IDH3B IDI1 IDNK IDS IER2 IFITM2 IFITM3 IFRD1 IFT20 IFT43 IFT57 IFT74 IFT88 IGF2BP3 IGFBP2 IGFBP5 IGFBP6 IGFBP7 IGSF3 IKBKE IL17RA IL17RE IL1R1 IL1RN IL20RB IMP3 IMPACT IMPDH2 INCENP INPP4B INPP5A INSIG1 INSR IPO11 IQUB IRAG2 IRF2 IRS1 IRS2 ISCA2 ISOC2 ITGA11 ITGA3 ITGB4 ITGB8 ITPK1 ITPR1 ITPR3 ITPRID2 JKAMP JPT1 JUN JUP KAT6A KAT8 KATNBL1 KAZN KCMF1 KCNE3 KCNK5 KCNK6 KCNMA1 KCTD1 KDM3A KDM5B KGD4 KHDC4 KHNYN KIAA1191 KIF1C KIF22 KIF5B KIFAP3 KIFBP KLC3 KLF7 KLHDC2 KLHDC7A KLHDC8B KLHL23 KLHL3 KLHL6 KLHL8 KLK10 KLK11 KMT2B KPNA1 KPNA3 KRAS KRI1 KRT13 KRT14 KRT15 KRT16 KRT23 KRT4 KRT8 LACTB LAD1 LAMB1 LAMB2 LAMC1 LAMP1 LAMTOR5 LAP3 LARGE2 LARP4 LARP4B LAS1L LAYN LBR LCA5L LCMT1 LDHB LDLRAP1 LFNG LGALS3 LGALS8 LIMCH1 LIMD1 LIN7B LLGL2 LLPH LMAN2 LMF2 LMLN LONRF1 LOXL4 LPAR3 LPIN1 LPIN2 LPIN3 LRBA LRIG1 LRRC47 LRRC49 LRRC8A LRRFIP1 LTB4R LTBP4 LTBR LXN LYAR LYN LYPD3 LYPLA1 LYRM4 LYST MACROD2 MAF1 MAFG MAFK MAGED2 MAL MAML3 MANBAL MAP1B MAP1LC3A MAP3K11 MAP3K2 MAPK10 MAPK13 MAPK6 MAPK8IP1 MAPKAPK3 MAPRE3 MARK3 MARVELD1 MARVELD2 MASTL MAX MBD2 MBD6 MCM3 MCM5 MCM7 MCM9 MCPH1 MCRIP1 MCUR1 MDH1 ME1 MEAF6 MECR MED22 MED31 MEGF8 MELTF MEMO1 MEN1 MEPCE MESD MET METAP2 METRNL METTL14 METTL26 METTL5 MFGE8 MFN1 MFSD2A MGAT5 MGST3 MIA MIB1 MICALL1 MICALL2 MIDN MIPEP MIPOL1 MITF MKI67 MKNK2 MLLT6 MLXIP MMADHC MMGT1 MMP15 MNAT1 MNT MOB1A MOB3B MORN2 MORN3 MOSPD2 MPDZ MPHOSPH9 MPV17L MPZL2 MRAP2 MRC2 MRPL14 MRPL16 MRPL21 MRPL37 MRPL42 MRPL52 MRPL54 MRPS18B MRPS31 MSH3 MSI2 MSMB MSMO1 MSRA MT1X MT2A MTA2 MTERF1 MTHFD2 MTMR12 MTMR14 MTOR MUC16 MUC5B MVD MXI1 MYCL MYEOV MYH9 MYO1C MZT2A MZT2B N4BP1 N4BP2L2 NAA35 NAA40 NAAA NAB1 NACA NACC2 NADK NAE1 NAGK NAGPA NAPRT NARS1 NBEA NCAPH2 NCCRP1 NCDN NCEH1 NCK2 NCOR2 NCR3LG1 NDRG1 NDRG2 NDST1 NDUFA1 NDUFAF3 NDUFB2 NDUFB5 NDUFC1 NEDD8 NEDD9 NEK7 NELFA NEO1 NETO2 NFAT5 NFE2L1 NFIB NFKBIA NFXL1 NFYA NFYC NGFR NGLY1 NGRN NHERF2 NIPAL3 NIPSNAP2 NISCH NIT2 NKIRAS1 NKX3-1 NME5 NME7 NMT2 NOAZFP NOB1 NOD1 NOL8 NOP53 NOP9 NPC2 NPEPPS NPM1 NPM3 NPNT NPTXR NQO1 NR2C2AP NR2F1 NR2F6 NR4A2 NRARP NRM NSA2 NSG1 NSUN7 NT5C NT5C2 NT5C3A NT5DC2 NT5DC3 NTN1 NTN4 NUBP1 NUCB1 NUCB2 NUDCD3 NUDT16 NUDT4 NUMB NUP188 NUPR1 NWD1 NXN NXPH4 OBSCN OBSL1 ODF2L OGDH OGFOD3 OMA1 OPN3 OPTN ORC4 ORMDL2 ORMDL3 OSBPL11 OSBPL1A OSBPL2 OSBPL5 OSBPL7 OTUB1 OTUD3 OTUD5 OVOL1 P2RY1 P4HA1 P4HTM PAIP1 PALLD PALM PANK3 PAPOLA PAPSS2 PAQR4 PARD6A PARP6 PARP9 PARVA PATZ1 PAWR PBRM1 PBX3 PBXIP1 PCBD1 PCCB PCDH1 PCDH7 PCED1A PCGF3 PCNT PCNX1 PCSK5 PCYT1A PDAP1 PDCD11 PDE7A PDGFA PDIA3 PDIA5 PDK1 PDK4 PDLIM7 PDP1 PDPN PDZD8 PDZK1IP1 PEG10 PELP1 PEMT PET100 PEX3 PFKL PFN2 PGAP3 PGK1 PGLYRP4 PGM2 PGM2L1 PGM3 PGRMC2 PHACTR2 PHB1 PHB2 PHEX PHF20 PHF6 PHLDA3 PHLDB1 PHRF1 PHTF1 PHYH PHYKPL PI3 PIAS2 PIEZO1 PIGH PIGQ PIK3R1 PIK3R3 PIM3 PINLYP PIP4K2A PIP5K1A PITPNM2 PITX1 PKIB PKP1 PKP3 PLA2G12A PLA2G15 PLAAT4 PLAC8 PLAT PLCB3 PLCB4 PLCD3 PLEC PLEKHA5 PLEKHF1 PLEKHG3 PLEKHH1 PLEKHN1 PLEKHS1 PLIN2 PLOD2 PLPBP PLPP5 PLS3 PLXNA1 PLXNB2 PMF1 PMM1 PNP PNPLA2 PNPLA8 POC1A POC1B POGLUT1 POLD2 POLDIP3 POLK POLQ POLR1G POLR2G POMGNT1 PON2 POU2F1 PPA2 PPCS PPFIBP1 PPID PPL PPM1F PPM1H PPM1L PPP1CB PPP1R12C PPP1R13B PPP1R15B PPP2R2A PPP2R3C PPP2R5C PPP4R2 PPP6R1 PPT1 PPT2 PRCP PRDX1 PRDX2 PRELID1 PRELID3B PREPL PRKAA1 PRKAA2 PRKAB1 PRKAR2A PRMT2IP PRODH PROM2 PROSER3 PRPF6 PRPSAP1 PRR15 PRR5L PRRT3 PSMA3 PSMC3 PSMD12 PSMD13 PSMD6 PSME3IP1 PSMG3 PSPH PTBP1 PTBP3 PTDSS1 PTEN PTGES PTHLH PTK2B PTK6 PTMA PTMS PTN PTOV1 PTP4A1 PTPN1 PTPN14 PTPN23 PTPRF PTRHD1 PTS PTTG1IP PVR PWWP2A PXDN PYURF QDPR R3HDM1 RAB10 RAB11A RAB11FIP5 RAB13 RAB1A RAB26 RAB27B RAB29 RAB3B RAB3D RAB7B RABGGTA RABIF RABL6 RADX RAET1E RAF1 RALB RALGPS1 RAN RANBP3 RANGAP1 RAPGEF2 RAPGEFL1 RASAL1 RASSF7 RB1CC1 RBBP8 RBCK1 RBM27 RBM39 RBM4 RBM8A RBMS1 RBMX RC3H1 RC3H2 RCAN1 RCAN3 RCBTB1 RCE1 RCN1 RCN2 RDH11 REEP4 REEP6 RELB RELL2 RETREG1 REV1 RFX3 RGMA RGS10 RHBDF1 RHCG RHOB RHOG RHOT1 RHOV RIN1 RIPK4 RIPOR2 RIT1 RNF10 RNF111 RNF114 RNF14 RNF152 RNF168 RNF181 RNF185 RNF20 RNF220 RNF223 RNF26 RNF44 RNF6 RNH1 RNPC3 ROGDI RP2 RPA2 RPAP3 RPE RPF2 RPGRIP1L RPL10 RPL10A RPL12 RPL13 RPL13A RPL14 RPL15 RPL18 RPL18A RPL19 RPL21 RPL22 RPL22L1 RPL26 RPL27A RPL29 RPL3 RPL32 RPL35 RPL35A RPL36 RPL37 RPL37A RPL4 RPL7 RPL7A RPL8 RPL9 RPLP0 RPLP1 RPLP2 RPN1 RPP25 RPP25L RPRD1B RPS11 RPS12 RPS13 RPS14 RPS15 RPS15A RPS16 RPS17 RPS18 RPS19 RPS2 RPS20 RPS21 RPS23 RPS24 RPS25 RPS27 RPS27A RPS28 RPS29 RPS3 RPS3A RPS4X RPS5 RPS6 RPS6KA5 RPS8 RPS9 RPSA RPSA2 RPUSD3 RRAGD RRAS RRM2 RRM2B RRP7A RSRC1 RSRP1 RSU1 RTCA RTL10 RTL8A RTRAF RUBCN RUFY2 RUNDC1 RUNX3 RXRA RXRB RYBP S100A14 S100A6 S100A9 SAC3D1 SACK1G SACK1H SAE1 SAMD10 SAMD4B SANBR SARAF SASH1 SAT1 SATB1 SBNO2 SCAMP3 SCARA3 SCFD1 SCGB2A1 SCIN SCNN1A SCNN1B SCP2 SCPEP1 SCRIB SCRN3 SCYL2 SCYL3 SDC1 SDCCAG8 SEC11C SEC14L1 SEC22C SEC23IP SEC61B SECISBP2L SECTM1 SEL1L3 SELENOO SEMA4D SEMA5A SENP6 SERAC1 SERINC5 SERP1 SERPINB4 SERPINF1 SERPING1 SERTAD2 SESN3 SESTD1 SET SETD1A SETD4 SETD7 SETX SF3A1 SF3A2 SFN SFXN1 SGK1 SGPP2 SGSM2 SH3BP1 SH3BP5L SH3D19 SH3RF2 SH3YL1 SHC1 SHKBP1 SHMT1 SHOC2 SHROOM3 SHTN1 SIGMAR1 SIRPA SIX5 SKIC3 SLC11A2 SLC12A9 SLC16A7 SLC16A9 SLC20A1 SLC25A13 SLC25A25 SLC25A28 SLC25A33 SLC25A36 SLC25A4 SLC25A6 SLC27A2 SLC27A3 SLC2A1 SLC2A12 SLC2A13 SLC31A1 SLC35A3 SLC35A4 SLC35B3 SLC35C1 SLC35D4 SLC37A3 SLC38A10 SLC38A2 SLC38A6 SLC38A7 SLC39A13 SLC3A2 SLC40A1 SLC44A2 SLC45A4 SLC48A1 SLC51A SLC5A1 SLC5A6 SLC5A8 SLC60A2 SLC6A6 SLC6A8 SLC6A9 SLC7A5 SLC9A8 SLC9B2 SLCO3A1 SLCO4C1 SLF1 SLFN13 SLPI SMAD1 SMAD3 SMAGP SMARCA1 SMARCA2 SMARCC1 SMC1A SMC6 SMG7 SMIM22 SMIM31 SMIM5 SMO SMPD1 SMPD3 SMS SMURF2 SMYD2 SMYD3 SNAPC2 SNAPC3 SND1 SNRNP200 SNRPA SNRPB SNTB2 SNU13 SNX12 SNX14 SNX2 SNX24 SOCS7 SOD1 SOX6 SOX9 SPAG1 SPAG16 SPAG17 SPAG7 SPATA20 SPATA6L SPATA7 SPATS2L SPEF2 SPIN4 SPINK5 SPNS2 SPOUT1 SPPL2A SPRING1 SPRTN SPRY2 SPRYD3 SPSB3 SQLE SRPX2 SRRT SRSF4 SRSF6 SSB SSBP3 SSRP1 ST3GAL6 ST6GAL1 STAG2 STAM STAM2 STAP2 STARD3 STARD3NL STARD7 STAT2 STAT6 STEAP4 STIM2 STK38 STK40 STMN1 STN1 STOM STOX1 STOX2 STRAP STX12 STXBP5 STYXL1 SUCLG1 SUCLG2 SUGP1 SULT1A1 SUMO3 SUN2 SUPT16H SUPT20H SUPT4H1 SUPT5H SYAP1 SYF2 SYNJ2BP SYNPO SYT17 SYT5 SYT7 TACC1 TACSTD2 TAF13 TAF15 TAF1C TAGLN2 TANK TAOK3 TARS1 TASP1 TATDN2 TAX1BP1 TAX1BP3 TBC1D14 TBC1D4 TBC1D5 TBC1D8 TBCA TCEAL4 TCEAL9 TCF19 TCF3 TCF4 TCN1 TDG TDP2 TDRD1 TEAD1 TEAD3 TECPR1 TENM2 TENM4 TEX2 TFDP1 TFF3 TFIP11 TFRC TGFBI TGM1 THBD THEM6 THOC1 THRB THUMPD2 TIGAR TIMM17A TIMMDC1 TIMP1 TIMP2 TINAGL1 TIPARP TJAP1 TJP2 TLCD4 TLE2 TLE3 TLE5 TLN1 TLR5 TM4SF1 TM7SF2 TMCO4 TMEM106C TMEM109 TMEM120A TMEM123 TMEM127 TMEM135 TMEM150C TMEM154 TMEM158 TMEM164 TMEM165 TMEM170A TMEM181 TMEM205 TMEM217 TMEM231 TMEM232 TMEM248 TMEM25 TMEM250 TMEM254 TMEM259 TMEM268 TMEM37 TMEM43 TMEM45B TMEM63C TMEM67 TMEM70 TMEM79 TMF1 TMOD3 TMPO TMPRSS13 TMTC2 TMTC3 TMUB2 TNFAIP2 TNFRSF21 TNK2 TNPO2 TNRC6B TNS4 TOB1 TOB2 TOGARAM1 TOM1 TOMM7 TOP1MT TOP2A TOR1AIP1 TP53 TP53BP1 TP53I11 TP53I3 TP53INP2 TPCN1 TPCN2 TPP1 TPT1 TPX2 TRAPPC8 TRERF1 TRIM11 TRIM16 TRIM2 TRIM37 TRIM56 TRIP12 TRIP6 TRMT112 TRMU TROAP TRPV4 TSC2 TSC22D1 TSC22D2 TSC22D3 TSLP TSPAN1 TSPAN13 TSPAN4 TSPAN8 TSPAN9 TSPO TST TTBK2 TTC14 TTC21B TTC22 TTC3 TTC39B TTC7A TTLL3 TTLL7 TTYH3 TUBA1A TUBA1B TUBB TUBB2A TUBB6 TULP3 TUSC2 TUSC3 TWF1 TXN TXNRD1 TYK2 TYSND1 UBA5 UBA52 UBA7 UBALD1 UBE2B UBE2I UBE2J1 UBE3A UBE3D UBIAD1 UBLCP1 UBN1 UBR2 UBR4 UBXN1 UBXN6 UCHL1 UCHL3 UCK2 UCP2 UGDH UGGT2 UGP2 UHMK1 ULK4 UNC45A UNK URM1 USE1 USF3 USO1 USP14 USP2 USP36 USP49 USP5 USP9X UTP14A UTP20 UTRN VAPA VARS1 VASN VAV2 VCAN VCL VDAC1 VEGFA VGLL1 VIM VKORC1 VPS29 VPS51 VPS53 VRK1 VSIG10 VSIG2 VSIR VSNL1 WDPCP WDR27 WDR31 WDR4 WDR41 WDR45B WDR47 WDR49 WDR55 WDR6 WDR73 WDR82 WDR89 WDR91 WIPI1 WIZ WNK2 WNT10A WNT4 WNT5A WSB1 WTIP WWP2 WWTR1 XBP1 XIAP XPNPEP3 XPR1 XRCC3 XRN1 XRRA1 YARS1 YBX3 YIPF6 YJU2 YME1L1 YPEL3 YPEL5 YTHDC2 YTHDF1 YTHDF3 ZBTB18 ZBTB4 ZBTB42 ZBTB43 ZBTB7A ZC2HC1A ZC3H11A ZC3H12A ZC3H4 ZC3H8 ZDHHC17 ZDHHC4 ZDHHC7 ZFAND4 ZFHX2 ZFP36L1 ZFP36L2 ZFYVE28 ZKSCAN1 ZMIZ1 ZMYM2 ZNF185 ZNF219 ZNF22 ZNF254 ZNF264 ZNF267 ZNF273 ZNF280D ZNF282 ZNF292 ZNF3 ZNF300 ZNF316 ZNF318 ZNF335 ZNF33A ZNF346 ZNF432 ZNF440 ZNF474 ZNF487 ZNF524 ZNF587 ZNF607 ZNF621 ZNF626 ZNF678 ZNF714 ZNF783 ZNF830 ZNF846 ZRANB1 ZSCAN18 ZSCAN5A ZSWIM6 ZYX
